Paper: PMC11811593
Gene lists read by software from the paper's tables and supplementary files (Rummagene). Names were converted to human gene symbols, whatever the organism studied; row order is not kept.

Column: tp-14-01-25.nxml-Table_2-Gene
Genes (12): CASP5 DEFB114 EMP1 ESPL1 GNA15 GPAA1 HAL LY86 RETN SLC12A7 TGFBI TULP2
